Paper: PMC5895507
Source: Rummagene, which extracts columns of genes from supplementary tables. Genes are given as human symbols even where the study used another organism, and not in the table's order.

Column: v1.xml-Table_4-Visibility_of
Genes (6): C3, C6, C5, C7, C2, C4A
